Paper: PMC8801514
Gene lists read by software from the paper's tables and supplementary files (Rummagene). Names were converted to human gene symbols, whatever the organism studied; row order is not kept.

Column: ijgm-15-897.nxml--The_miRNA_mRNA_Network
Caption: using Cytoscape (Figure 2A). The six DE-miRNAs and their target mRNAs are shown in **Table 3**  Target Genes of Identified DE-miRNAsGene SymbolTarget genes of hsa-miR-181c-5p (Up regulated, log2FC= 1.671, adj P value=0.01)NLKGATA6CDX2KRASNOTCH4BCL2TRIM2SIRT1BTBD3BMPR2IL2DPYSL2MECP2RAP1BPRKCDPRAP1MST1LATS2SGMS1SAV1PTENST8SIA4NDRG2TGFBR1TGFBR2TGFBRAP1IL7Target genes of hsa-miR-212-3p (Up regulated, log2FC= 2.56, adj P value <0.001)TJP1PEA15PTCH1RB1KCNJ2CCNA2CCNB1RBP2MYCSOD2ACHEIRAK4PXNRFXAPSOX4SOX11ABCG2ADCY1SGK3SMAD2Target genes of hsa-miR-199a-5p (Up regulated, log2FC= 1.11, adj P value <0.001)IKBKBLIFJUNBDDR1EDN1MAP3K11HIF1ASMARCA2CD44TMEM54SMAD4SULT1E1GPR78ERBB2UNGCAV1HSPA5ATF6ERN1KLAPOEDNAJA4ERBB3CDH1PTGS2LIN7AARHGAP12CTSCRND1NECTIN1DRAM1BECN1MAFBWNK1NFKB1ACVR1BVEGFACDH2SNAI1GSK3BFZD4WNT2JAG1HK2SMAD3ETS1CCR7PDE4DTGFB2PIK3CDSETD2LDLRCLTCRAB21OSCP1PIAS3PSMD9CDKN1CITGA3FZD6MAP4K3SLC27A1Target genes of hsa-miR-339-5p (Up regulated, log2FC= 1.61, adj P value=0.0.3)BCL6PTP4A1BACE1NOVA1MDM2Target genes of hsa-miR-30b-5p (Up regulated, log2FC= −1.12, adj P value<0.001)CCNE2SMAD1SOCS1CATATG12RUNX2DNMT1ERGSERPINE1DLL4SIX1BCL9NOTCH1MBNL1MBNL2PDGFRBTP53MBNL3EIF2S1EIF5A2RASAL2CTHRC1HOXA1Target genes of hsa-miR-149-5p (Down regulated, log2FC= −1.44, adj P value <0.001)SP1FOXM1ZBTB2GIT1FGFR1GPC1MYD88IL6PTGER2BBC3FGF21MTHFRFASLGPPM1F
Genes (151): ABCG2 ACHE ACVR1B ADCY1 APOE ARHGAP12 ATF6 ATG12 BACE1 BBC3 BCL2 BCL6 BCL9 BECN1 BMPR2 BTBD3 CAT CAV1 CCNA2 CCNB1 CCNE2 CCR7 CD44 CDH1 CDH2 CDKN1C CDX2 CLTC CTHRC1 CTSC DDR1 DLL4 DNAJA4 DNMT1 DPYSL2 DRAM1 EDN1 EIF2S1 EIF5A2 ERBB2 ERBB3 ERG ERN1 ETS1 FASLG FGF21 FGFR1 FOXM1 FZD4 FZD6 GATA6 GIT1 GPC1 GPR78 GSK3B HIF1A HK2 HOXA1 HSPA5 IKBKB IL2 IL6 IL7 IRAK4 ITGA3 JAG1 JUNB KCNJ2 KL KRAS LATS2 LDLR LIF LIN7A MAFB MAP3K11 MAP4K3 MBNL1 MBNL2 MBNL3 MDM2 MECP2 MST1 MTHFR MYC MYD88 NDRG2 NECTIN1 NFKB1 NLK NOTCH1 NOTCH4 NOVA1 OSCP1 PDE4D PDGFRB PEA15 PIAS3 PIK3CD PPM1F PRAP1 PRKCD PSMD9 PTCH1 PTEN PTGER2 PTGS2 PTP4A1 PXN RAB21 RAP1B RASAL2 RB1 RBP2 RFXAP RND1 RUNX2 SAV1 SERPINE1 SETD2 SGK3 SGMS1 SIRT1 SIX1 SLC27A1 SMAD1 SMAD2 SMAD3 SMAD4 SMARCA2 SNAI1 SOCS1 SOD2 SOX11 SOX4 SP1 ST8SIA4 SULT1E1 TGFB2 TGFBR1 TGFBR2 TGFBRAP1 TJP1 TMEM54 TP53 TRIM2 UNG VEGFA WNK1 WNT2 ZBTB2
